Paper: PMC5756111
Gene lists read by software from the paper's tables and supplementary files (Rummagene). Names were converted to human gene symbols, whatever the organism studied; row order is not kept.

Column: v1.xml-Table_3-Glioma_subtype
Genes (7): CCL17, EGFR, MET, PPARG, SRC, STAT1, STAT3
